Gene lists read by software from the paper's tables and supplementary files (Rummagene). Names were converted to human gene symbols, whatever the organism studied; row order is not kept.

Genes (10): NANOG, ACTB, KLF4, SOX2, TGFB1, CDH1, EPCAM, MYC, DPPA2, OCLN
Column: pone.0158046.s004.doc-0-Gene_1
Caption: Kit (Thermo scientific, MA, USA) containing 1 pmol of each primer set listed in **S2 Table**  Primers for qPCR.(DOC)  Click here for additional data file

Paper: PMC4918974
